Paper: PMC10185550 (part 1 of 2)
Gene lists read by software from the paper's tables and supplementary files (Rummagene). Names were converted to human gene symbols, whatever the organism studied; row order is not kept.

Column: 41467_2023_38093_MOESM15_ESM.xlsx-GenesCluster-Supplementary_Dataset_11_List_of_genes_per_WGCNA_cluster_related_to_Figure_5A
Caption: tissue. We used flow cytometry to compare the expression of macrophage markers including CD14, CD**11**  Supplementary data 11
Genes (97): ACSL1, AGO4, AKNA, AMZ1, AP1B1, APOL3, BIRC3, CD48, CD74, CIITA, CLEC4E, CLEC7A, CLIC2, CR1, CRTC3, CSF2RB, CSF3R, CTSK, DAPP1, DDX46, DGCR2, DPYSL2, EEF1A1, FAM78A, FKBP5, FPR1, FXYD6, GBP4, GIMAP2, GPX4, GSR, H2BC21, HACD4, HLA-DMA, HLA-DMB, HLA-DPA1, HLA-DPB1, HLA-DQA1, HLA-DRA, HNRNPA1, HS3ST2, IGFBP4, IL1R1, INPP5D, IRAK2, ISCU, JAML, LACC1, LILRA5, LILRB5, LRRK2, LYZ, MARCKS, MPEG1, MVB12B, NADK, NBN, NFAM1, NFKBIE, P2RY2, P2RY8, PDE4DIP, PIK3R5, PLA2G2D, PLEKHG3, PPP1R9B, PSTPIP2, PTGER2, PXK, RASSF2, RGL1, RHOU, RILPL2, SCIMP, SERPINF1, SETD1B, SGPP2, SLAMF7, SLC2A6, SLC38A1, SLC9A9, SLCO3A1, SOD2, ST3GAL1, STARD13, TALDO1, TBC1D14, TBC1D2B, TCN2, TJP2, TLR5, TMEM170B, TNFAIP2, TNFSF13B, VAV2, WBP1L, ZBED1

Column: 41467_2023_38093_MOESM15_ESM.xlsx-GenesCluster-Unnamed_1
Caption: tissue. We used flow cytometry to compare the expression of macrophage markers including CD14, CD**11**  Supplementary data 11
Genes (125): ABCC4, ABCC5, ACOX1, AKAP1, AKR1B1, ALK, ANXA7, APOL6, ARL6IP5, ATG4A, ATP6V1C1, BHLHE41, CAMK1D, CAMKK2, CAT, CDC42EP3, CMTR1, CRYBG1, CTSS, CYB561A3, CYBB, CYCS, CYP27A1, CYP4V2, DAGLA, DDB1, DDHD1, DDX52, DNAAF9, DNAJA1, FAM53B, FBXO38, FUT4, GFM1, GLRX, HECTD1, HIRA, HS6ST1, IFIH1, ISOC1, JPT2, KCNE3, KCNJ5, KDSR, LAP3, LPCAT3, LTA4H, MAP4K4, MBNL3, MPP7, NAA20, NAB1, NBPF1, NCK1, NCR3LG1, NIPAL2, NIPSNAP2, NLN, NMRK2, OAS3, OSBPL1A, OSGIN2, PAQR8, PEPD, PHACTR1, PLCL1, PLXNA1, PNPT1, PPARGC1B, PRDX1, PRMT6, PRXL2B, PSAP, RAB42, RBM3, RCBTB1, RCC2, REPIN1, RHOQ, RIOX1, RPS6KA4, SAMD9L, SAMHD1, SC5D, SCARB1, SHLD2, SLC18B1, SLC25A3, SLC35A5, SLC35E3, SLC7A1, SNN, SNX12, SOWAHC, SPARC, SQSTM1, SRSF2, STAT1, STEAP3, STRAP, STS, SUCNR1, TAGAP, TFEC, TMEM138, TOM1L2, TOR3A, TPCN2, TRAF7, TRIM14, TRIM26, TRIM47, TTYH2, TTYH3, UBR3, UNC50, USP13, VOPP1, WARS1, WSB2, ZC3H7B, ZFYVE26, ZNF124, ZNF316, ZNF589

Column: 41467_2023_38093_MOESM15_ESM.xlsx-GenesCluster-Unnamed_2
Caption: tissue. We used flow cytometry to compare the expression of macrophage markers including CD14, CD**11**  Supplementary data 11
Genes (1543): AAGAB, AASDHPPT, ABCA1, ABCB10, ABCD3, ABCE1, ABHD13, ABHD17B, ABHD2, ABHD5, ABI1, ABL1, ABL2, ABR, ACADSB, ACAP2, ACBD3, ACBD5, ACLY, ACTR2, ACTR3, ADA2, ADAM10, ADAM17, ADAM9, ADAR, ADCY7, ADD3, ADIPOR1, ADSS2, AFF1, AFF4, AFG2A, AGGF1, AGL, AGO1, AGPAT3, AGPS, AHCYL1, AHCYL2, AHNAK, AHR, AIDA, AIRIM, AK3, AKAP11, AKAP13, AKIRIN1, AKT3, ALDH1L2, ALKBH8, AMMECR1L, AMPD3, ANAPC1, ANKFY1, ANKHD1, ANKIB1, ANKRD13A, ANKRD13C, ANKRD40, ANKRD50, ANKRD52, ANKS1A, ANO6, AP1AR, AP1G1, AP1S2, AP2B1, AP3B1, AP3M1, AP4E1, AP5M1, APC, API5, APOOL, APPBP2, APPL1, ARCN1, AREL1, ARFGEF2, ARHGAP21, ARHGAP31, ARHGAP35, ARHGAP5, ARHGEF11, ARHGEF12, ARHGEF18, ARID1B, ARID2, ARK2N, ARL13B, ARL15, ARL2BP, ARL5A, ARL5B, ARL6IP1, ARL8B, ARPC5, ARPP19, ARRB1, ASAH1, ASAP1, ASB6, ASB7, ASB8, ASH1L, ASPH, ASXL2, ATE1, ATF1, ATF2, ATF6, ATF7IP, ATG13, ATG2B, ATL2, ATP11A, ATP11B, ATP13A3, ATP2A2, ATP6V0A2, ATP6V1A, ATP6V1B2, ATP7A, ATRN, ATXN7L3B, AZI2, AZIN1, B4GALT5, BACH1, BAG4, BAG5, BAZ1B, BCAT1, BCL2, BCL2L13, BCLAF1, BCOR, BDP1, BECN1, BFAR, BICD2, BICRAL, BIRC2, BKGD, BLOC1S6, BLTP1, BLTP3A, BLTP3B, BMAL2, BMI1, BMP2K, BMPR2, BNIP2, BPNT2, BRCC3, BRD4, BROX, BRPF3, BTAF1, BTBD1, BTBD7, BTBD9, C11orf58, C1GALT1, C2orf69, C5orf15, C5orf22, C5orf24, C6orf120, CAB39, CACUL1, CALU, CAMSAP1, CAMSAP2, CANX, CAPN7, CAPRIN1, CAPZA1, CAPZA2, CARNMT1, CASC3, CASP10, CASP2, CASP3, CASP8AP2, CBFB, CBL, CCDC125, CCDC186, CCDC43, CCDC47, CCDC6, CCNC, CCNG2, CCNJ, CCNK, CCNT1, CCNT2, CCNYL1, CCP110, CCPG1, CCSAP, CCSER2, CD2AP, CD46, CD84, CDC27, CDC40, CDC42, CDC42BPA, CDC42BPB, CDC42SE2, CDC5L, CDC73, CDK12, CDK8, CDV3, CDYL, CDYL2, CELF2, CEP170, CEP57, CERK, CERS6, CERT1, CFAP97, CGGBP1, CHMP2B, CHP1, CHRAC1, CHST11, CHUK, CIAO1, CILK1, CIPC, CLASP2, CLCN3, CLCN5, CLCN6, CLDN12, CLINT1, CLIP1, CLK4, CLPX, CMPK1, CMTM6, CMTR2, CNOT11, CNOT2, CNOT4, CNOT6L, CNST, CNTLN, COG5, COG6, COPA, COPS2, CORO1C, CPD, CPEB2, CPEB4, CPM, CPNE3, CPOX, CPSF7, CPT1A, CREB1, CREB3L2, CREBL2, CREBRF, CREBZF, CRK, CRKL, CRY1, CRYBG3, CS, CSDE1, CSNK1A1, CSNK1G1, CSNK2A1, CSTF1, CTDSPL2, CTNNB1, CTNND1, CTR9, CTSO, CTTNBP2NL, CUL2, CUL4A, CUL4B, CYB561D1, CYLD, CYP51A1, CYRIB, DAB2, DAPK1, DAZAP2, DBT, DCAF1, DCAF12, DCAF5, DCK, DCTD, DCTN4, DCUN1D1, DDHD2, DDI2, DDX17, DDX21, DDX3X, DDX5, DDX6, DENND4C, DENND5B, DENR, DESI2, DHX15, DHX29, DHX33, DICER1, DIDO1, DIP2B, DIPK2A, DIS3, DIS3L, DLAT, DLD, DLG1, DNAJA2, DNAJB14, DNAJB9, DNAJC10, DNAJC13, DNAJC3, DOCK4, DOCK8, DOP1B, DPP8, DPYD, DR1, DSC2, DTD2, DTX3L, DUSP3, DYNC1LI2, DYRK1A, DYRK2, E2F3, E2F6, EAF1, ECD, ECHDC1, ECPAS, ECT2, EDEM1, EDEM3, EEA1, EEIG2, EFCAB14, EFR3A, EID1, EIF2AK2, EIF3A, EIF4A2, EIF4B, EIF4EBP2, EIF4G2, EIF4G3, ELAVL1, ELF1, ELK1, ELK4, ELOA, ELOVL5, EML4, ENTPD5, EP300, EPAS1, EPB41, EPC2, EPG5, EPRS1, EPS15, ERAP1, ERBIN, ERC1, ERLEC1, ERLIN1, ERLIN2, ETF1, ETNK1, ETV3, EXOC2, EXOC4, EXOC5, EXOC8, FAM120A, FAM168B, FAM199X, FAM20B, FAM3C, FAM53C, FAM91A1, FAN1, FAR1, FBXL14, FBXL3, FBXL4, FBXO11, FBXO28, FBXO30, FBXO41, FBXO9, FBXW11, FBXW2, FCF1, FCHO2, FECH, FEM1C, FGD4, FGD6, FGFR1OP2, FHIP2A, FMO5, FNBP1, FNDC3A, FNDC3B, FNIP1, FNIP2, FOXJ2, FOXN2, FOXN3, FOXP1, FRMD4B, FRS2, FRYL, FUBP3, FYCO1, FYTTD1, G3BP1, G3BP2, GABPA, GALC, GALNT1, GALNT10, GALNT4, GALNT7, GAPVD1, GAS2L3, GAS7, GASK1B, GATAD2B, GBF1, GDI2, GFM2, GGA2, GGA3, GID4, GIGYF2, GIT2, GK, GLS, GLYR1, GMFB, GNA13, GNAI3, GNAQ, GNB1, GNB4, GNPTAB, GNS, GOLGA4, GOLGA7, GOLIM4, GOLM2, GOLPH3, GOPC, GORASP2, GPATCH2L, GPATCH8, GPD2, GPNMB, GPR107, GPRIN3, GRK3, GSDME, GSE1, GSK3B, GSTCD, GTF2A1, GTF2E1, GTF2H1, GTF2H3, GTF2I, GTF3C3, GTF3C4, GXYLT1, HACD2, HADHB, HAPSTR1, HAUS2, HAUS6, HBS1L, HEATR1, HEATR5A, HEATR5B, HECA, HEG1, HELZ, HERC1, HERC3, HERC6, HFE, HGSNAT, HIC2, HIF1A, HIGD1A, HINT3, HIPK1, HIPK2, HIPK3, HMGCR, HMGCS1, HNRNPA2B1, HNRNPF, HNRNPH1, HNRNPH2, HNRNPK, HNRNPR, HNRNPUL1, HOOK3, HP1BP3, HPS4, HPS5, HS2ST1, HSD17B12, HSPA13, HSPA9, HSPH1, IBTK, ICE1, ICMT, IDE, IDH1, IDH3A, IDI1, IDS, IFNAR1, IKZF1, IL17RA, IL6ST, ILF3, IMPA1, IMPACT, INO80D, INPP4A, INTS2, IPMK, IPO5, IPO7, IPO8, IQSEC1, IRF8, ITCH, ITGAV, ITPKB, ITPR2, ITPRIPL2, ITSN2, JAK1, KAT2B, KAT6A, KBTBD2, KCMF1, KCTD10, KCTD12, KCTD20, KCTD3, KCTD7, KCTD9, KDM1B, KDM2A, KDM4A, KDM5C, KHDRBS1, KHNYN, KHSRP, KIAA0232, KIAA0513, KIDINS220, KIF13B, KIF1B, KIF21B, KIF2A, KIF3B, KIF5B, KLHDC10, KLHL12, KLHL15, KLHL2, KLHL20, KLHL28, KLHL42, KLHL5, KLHL6, KLHL9, KMT2C, KMT2E, KMT5B, KPNA3, KPNA4, KPNA6, KPNB1, KRAS, KRIT1, LACTB2, LAMP2, LANCL1, LARP1, LARP1B, LARP4, LARP4B, LATS1, LATS2, LCP2, LEMD3, LGALS8, LIG4, LIMS1, LIN54, LIN7C, LIPA, LITAF, LMBRD2, LMTK2, LNPEP, LNX2, LONP2, LONRF3, LPIN1, LPIN2, LPXN, LRCH1, LRPPRC, LRRC58, LRRC8C, LSM14A, LTN1, LUZP1, LY75, LYN, LYPLA1, LYSMD3, LYST, MAGT1, MALT1, MAML2, MAN1A1, MAN1A2, MAN2A1, MAN2A2, MANEA, MAP2K4, MAP3K1, MAP3K2, MAP3K20, MAP3K5, MAP3K7, MAPK1, MAPK14, MAPK6, MAPK9, MAPRE1, MARCHF7, MARF1, MAVS, MBNL1, MBNL2, MBP, MBTPS2, MCCC2, MCTP1, MDFIC, MDM2, MED1, MED13, MED13L, MED23, MEF2A, MEGF9, MEX3C, MFSD1, MGA, MGAT2, MGAT4A, MIA2, MIB1, MICB, MIDEAS, MIEF1, MIER1, MIER3, MIGA1, MIMS1, MITF, MMD, MOB1A, MOB1B, MON1B, MON2, MORC3, MORF4L1, MOSPD2, MR1, MRTFB, MSANTD4, MSL2, MSN, MT-ND5, MTCL2, MTDH, MTF1, MTF2, MTHFR, MTM1, MTMR1, MTMR10, MTMR12, MTMR2, MTMR6, MTNAP1, MTPN, MTR, MTREX, MYO5A, MYSM1, N4BP2, NAA15, NAA16, NAA50, NABP1, NACC2, NADK2, NAF1, NARS1, NAV1, NBPF12, NBPF26, NBR1, NCBP1, NCEH1, NCKAP1L, NCOA1, NCOA2, NCOA3, NCOA4, NCOA6, NCOA7, NDC1, NDFIP1, NDST1, NDUFA5, NDUFS1, NECAP1, NEK7, NEU3, NF1, NF2, NFAT5, NFATC3, NFE2L1, NFE2L2, NFIC, NFKB1, NFX1, NFYA, NHLRC2, NIBAN1, NIN, NIP7, NIPA1, NMD3, NONO, NOP9, NOTCH2, NPAT, NPL, NPLOC4, NR1D2, NR2C1, NR2C2, NR3C1, NRAS, NRIP1, NSD1, NSD2, NSF, NT5C2, NUB1, NUBPL, NUCLEOLIN, NUDT4, NUFIP2, NUP153, NUP160, NUP43, NUP58, NXT2, OBI1, OCRL, OGFRL1, OGT, OPA1, OSBP, OSBPL11, OSBPL8, OSBPL9, OSTM1, OTUD4, OTUD6B, P2RX7, PABPC1, PACSIN2, PAFAH1B2, PAK2, PALB2, PALM2AKAP2, PALS1, PAN3, PAPOLA, PARP11, PARP14, PARP4, PARP8, PATL1, PAXIP1, PBRM1, PCBP1, PCF11, PCGF5, PCMTD2, PCNP, PCYOX1, PCYT1A, PDCD4, PDCD6IP, PDE12, PDP1, PDPK1, PDS5A, PDXDC1, PDZD8, PEAK1, PECAM1, PELI1, PER3, PEX13, PEX19, PGD, PGGT1B, PGRMC1, PHACTR2, PHC3, PHF2, PHF20L1, PHF3, PHF6, PHLPP2, PHTF2, PI4K2B, PIAS1, PICALM, PIGA, PIGN, PIK3C2A, PIK3CA, PIK3CD, PIK3CG, PIK3R1, PIKFYVE, PIP4K2A, PIP4K2B, PIP5K1C, PITPNB, PJA2, PKD2, PKN2, PLAGL1, PLAGL2, PLBD2, PLEKHA2, PLEKHA3, PLEKHA8, PLEKHB2, PLEKHF2, PLEKHM3, PLPP3, PLSCR1, PLXNC1, PNPLA8, PNRC2, POGK, POLR2B, POLR3A, POM121, POM121C, POP1, PPARA, PPFIA1, PPHLN1, PPIP5K1, PPIP5K2, PPM1A, PPM1B, PPM1D, PPM1L, PPP1CB, PPP1CC, PPP1R10, PPP1R15B, PPP1R3D, PPP1R8, PPP2CB, PPP2R5E, PPP3CA, PPP3R1, PPP4R1, PPP4R2, PPP4R3B, PPP6C, PPP6R3, PPTC7, PRDX3, PRELID3B, PREPL, PRKAA1, PRKACA, PRKAR1A, PRKAR2A, PRMT9, PRNP, PROSER1, PRP4K, PRPF18, PRPF8, PRPS2, PRR14L, PRRC2B, PSD3, PSEN1, PSMD10, PSMD11, PSME3, PTAR1, PTBP1, PTBP3, PTER, PTP4A1, PTPN11, PTPN12, PTPN23, PTPRC, PTPRJ, PUM1, PUM2, PURB, PXN, QKI, R3HDM1, RAB10, RAB11FIP1, RAB11FIP2, RAB14, RAB22A, RAB29, RAB39A, RAB3GAP1, RAB3GAP2, RAB43, RAB5A, RAB5B, RAB6A, RAB7A, RAB8B, RABEP1, RAD21, RAD23B, RAD50, RALB, RALGAPB, RANBP10, RANBP2, RANBP6, RAP1A, RAP1B, RAP2A, RAP2B, RAPGEF1, RAPGEF6, RARS1, RASA1, RASAL2, RASSF3, RASSF5, RASSF8, RBAK, RBBP4, RBBP5, RBBP9, RBM12, RBM12B, RBM14-RBM4, RBM15, RBM26, RBM27, RBM33, RBM41, RBM47, RBM7, RBMX, RBSN, RC3H1, RC3H2, RCOR1, RDX, RECQL, REEP3, REL, RELL1, REST, RFK, RFX5, RFX7, RGPD8, RHOT1, RIC1, RIF1, RIMOC1, RIOK3, RIPK2, RIT1, RLIM, RMI1, RMND5A, RNASEL, RNF103, RNF11, RNF111, RNF13, RNF14, RNF168, RNF169, RNF170, RNF20, RNF216, RNF38, RNF4, RNF41, RNF6, RNGTT, RNPC3, ROCK1, ROCK2, RP2, RPE, RPRD1A, RPRD2, RPS6KA3, RPS6KC1, RREB1, RRM2B, RRN3, RRP1B, RSBN1, RSRP1, RTL5, RTN3, SACM1L, SAMD8, SAMD9, SAMTOR, SAP130, SART3, SASH1, SBNO1, SCAF11, SCAF8, SCAMP1, SCP2, SCRN3, SCYL2, SDAD1, SDCBP, SDE2, SDHD, SEC14L1, SEC22B, SEC22C, SEC23A, SEC23IP, SEC24A, SEC24B, SEC24D, SECISBP2L, SEH1L, SEL1L, SELENOI, SENP6, SEPHS2, SEPTIN10, SEPTIN2, SERAC1, SERBP1, SERINC5, SET, SETD2, SETD7, SETDB2, SETX, SF1, SFMBT2, SGK1, SGK3, SGMS1, SGPL1, SGPP1, SGTB, SH2B3, SH3BGRL, SHOC2, SHPRH, SIAH1, SIPA1L2, SIRT1, SKAP2, SKIC3, SLC11A2, SLC12A6, SLC15A4, SLC19A2, SLC1A3, SLC20A1, SLC23A2, SLC25A24, SLC25A32, SLC25A36, SLC25A44, SLC25A46, SLC25A51, SLC26A2, SLC30A1, SLC30A6, SLC30A7, SLC30A9, SLC35A3, SLC35A4, SLC36A1, SLC36A4, SLC38A2, SLC38A7, SLC39A6, SLC39A9, SLC44A1, SLC46A3, SLC6A6, SLC71A1, SLC71A2, SLC7A6, SLC8A1, SLC9A6, SLF2, SLFN11, SLFN5, SLK, SLMAP, SLX4, SMAD2, SMAD4, SMAD5, SMARCAD1, SMARCC1, SMC1A, SMC3, SMC5, SMC6, SMG1, SMG7, SMG8, SMU1, SMURF2, SMYD4, SNAP23, SNAPC3, SNRK, SNTB1, SNX11, SNX13, SNX18, SNX19, SNX2, SNX27, SNX29, SNX30, SNX6, SOAT1, SOCS5, SOCS6, SOS1, SOS2, SP1, SP140L, SP3, SPAG9, SPAST, SPECC1L, SPIN1, SPIRE1, SPN, SPOPL, SPRED2, SPTY2D1, SRCAP, SREBF2, SRGAP2, SRP72, SRPK1, SRPK2, SRSF1, SRSF10, SSH1, SSR1, STAG1, STAG2, STAM, STAM2, STARD7, STAT3, STIM1, STK26, STK35, STK4, STK40, STOM, STRADB, STRIP1, STRN, STX17, STX3, STX7, SUCLG2, SUCO, SUFU, SUPT6H, SUSD6, SUZ12, SWAP70, SYNCRIP, SYNGAP1, SYNJ2BP, SYNRG, TAB3, TACC1, TADA2B, TAF13, TAF2, TANK, TAOK1, TAPBP, TARDBP, TASOR2, TAX1BP1, TBC1D15, TBC1D20, TBC1D23, TBC1D24, TBC1D5, TBC1D9, TBCEL, TBK1, TCEA1, TCF12, TDP2, TENT2, TENT5A, TET3, TEX261, TFAM, TFRC, TGFBR2, TGFBRAP1, TGOLN2, THAP5, THRAP3, THUMPD1, TIA1, TIAM1, TIPARP, TLK1, TLR4, TLR8, TM9SF2, TM9SF3, TMBIM6, TMED2, TMED7, TMED8, TMEM127, TMEM135, TMEM167B, TMEM168, TMEM170A, TMEM181, TMEM184C, TMEM245, TMEM248, TMEM33, TMEM41B, TMF1, TMOD3, TMPO, TMX1, TMX3, TNFAIP3, TNFSF15, TNKS2, TNPO1, TNPO3, TOMM70, TOP1, TOR1AIP1, TOR1AIP2, TOX4, TP53INP1, TPP1, TRAF6, TRAK1, TRAK2, TRAM1, TRAPPC10, TRAPPC11, TRAPPC6B, TRAPPC8, TRIM22, TRIM23, TRIM25, TRIM65, TRIM68, TRIP11, TRIP12, TRIQK, TRPM7, TRRAP, TSNAX, TSPAN14, TSPYL1, TSTD2, TTC3, TTL, TUG1, TULP4, TVP23B, TWF1, TXLNA, TXNRD1, U2SURP, UBA3, UBAP2L, UBE2D3, UBE2G1, UBE2J1, UBE2Q2, UBE2W, UBE3B, UBE3C, UBE4A, UBL3, UBLCP1, UBN1, UBP1, UBQLN1, UBQLN2, UBR1, UBR2, UBTD2, UBXN2B, UBXN4, UBXN7, UEVLD, UFL1, UFM1, UGCG, UGDH, UGP2, UHMK1, UHRF2, USB1, USO1, USP1, USP12, USP14, USP15, USP19, USP22, USP24, USP25, USP32, USP33, USP38, USP45, USP46, USP49, USP6NL, USP7, USP8, USP9X, USPL1, UTP15, UTP20, UTRN, UXS1, VAMP7, VBP1, VCL, VCPIP1, VEZF1, VEZT, VPS13A, VPS13B, VPS13C, VPS26A, VPS26C, VPS35, VPS41, VPS4B, VRK2, WAC, WAPL, WASF2, WASHC2C, WASHC4, WASHC5, WASL, WDFY1, WDFY3, WDR11, WDR20, WDR3, WDR36, WDR37, WDR43, WDR44, WDR45B, WDR47, WDR7, WDR82, WIPF1, WIPF2, WNK1, WSB1, WWC2, WWP1, XIAP, XPO4, XPO7, XPOT, XRN1, YIPF5, YME1L1, YOD1, YPEL2, YTHDC2, YTHDF3, YWHAG, YWHAZ, ZBED4, ZBED6, ZBTB1, ZBTB10, ZBTB11, ZBTB21, ZBTB24, ZBTB33, ZBTB34, ZBTB37, ZBTB38, ZBTB39, ZBTB4, ZBTB41, ZBTB6, ZBTB7A, ZC3H12C, ZC3H7A, ZDHHC2, ZDHHC20, ZDHHC7, ZFP36L2, ZFP91, ZFR, ZFX, ZHX1, ZKSCAN8, ZMAT3, ZMPSTE24, ZMYND11, ZNF106, ZNF148, ZNF207, ZNF217, ZNF236, ZNF24, ZNF25, ZNF304, ZNF317, ZNF366, ZNF398, ZNF407, ZNF436, ZNF468, ZNF496, ZNF518A, ZNF566, ZNF592, ZNF609, ZNF618, ZNF621, ZNF624, ZNF627, ZNF654, ZNF655, ZNF664, ZNF697, ZNF770, ZNF800, ZNF845, ZNFX1, ZNHIT6, ZRANB2, ZWILCH, ZXDB, ZYG11B, ZZEF1, ZZZ3

Column: 41467_2023_38093_MOESM15_ESM.xlsx-GenesCluster-Unnamed_3
Caption: tissue. We used flow cytometry to compare the expression of macrophage markers including CD14, CD**11**  Supplementary data 11
Genes (166): ABCF1, ACO2, ACP2, AIFM1, AIMP2, ALG2, APEX1, ARHGDIB, ARHGEF10L, ARL2, ARMC6, ARPC1B, ASRGL1, ATAD3A, BLCAP, BOP1, C1QBP, C8orf33, CARD9, CCDC50, CCT3, CCT7, CD47, CD58, CLTA, CLUH, COQ2, COQ7, CPSF2, CPSF6, CTSC, DBNL, DNAJB12, DNPH1, DOLK, DPP3, DTD1, EFHD2, EHD1, EIF2B3, EIF5A, ELAC2, ELOVL1, EMC6, ERCC8, ESRRA, EVI5L, EWSR1, EXOG, FEM1A, FPR3, FUS, GAPT, GLYCTK, GMIP, GOT2, GTF3C6, H2AC6, H2BC12, HCK, HDGF, HNRNPAB, HNRNPDL, HNRNPM, HPS6, HSD17B10, HSPE1, HTATSF1, ICAM1, IMMT, INO80C, INTS15, IRF1, ISOC2, ITPA, KARS1, L3MBTL2, LFNG, LYRM2, MAT2A, MICAL2, MOCS2, MRGPRF, MRPL12, NAPA, NCOA5, NDUFS6, NFKBIB, NME1, NOL6, NOLC1, NOP16, NR1H3, NUP93, PARK7, PARP12, PARVG, PATZ1, PDCD5, PDCL3, PFN1, PLAAT3, PLEKHO2, PPRC1, PRADC1, PRKAG1, PSMA3, PSMA4, PSMB10, PSMB7, PSMC4, PSMD1, PSMD7, PSME2, PSPC1, PTGES2, PTPN18, PUF60, PYURF, RANGRF, RCC1L, RELB, RHBDD3, RNH1, RPS19BP1, RRS1, RUFY3, SDHC, SELENOS, SERPINA1, SFPQ, SLC19A1, SLC25A12, SLC25A38, SLC27A4, SLC35C1, SLC39A3, SLCO2B1, SMIM12, SPAG7, SPRYD4, SRM, SRSF3, TAF9, TARS1, TIMM13, TIMM23, TK2, TLR7, TMCO4, TMEM185B, TMEM250, TNFSF13, TP53RK, TRMT2B, TRMT61A, TSEN15, TSR2, UBE2L3, UPF2, URM1, VASH1, WDR77, WDR81, YKT6, ZNF777

Column: 41467_2023_38093_MOESM15_ESM.xlsx-GenesCluster-Unnamed_4
Caption: tissue. We used flow cytometry to compare the expression of macrophage markers including CD14, CD**11**  Supplementary data 11
Genes (456): A2M, AACS, ABCB8, ABCG2, ABHD12, ACAA1, ACAA2, ACAD9, ACAT1, ACAT2, ACO1, ACOT2, ACOT7, ACP5, ACSS2, ADCY3, ADH5, ADI1, ADRA2B, AHCY, AIFM2, AKR1A1, ALAS1, ALDH1A1, ALDH1B1, ALDH4A1, ALDH5A1, ALDH7A1, AMDHD2, AMIGO2, ANAPC5, ANAPC7, ANO5, ANOS1, ANTKMT, ANXA2, ANXA5, AOC1, AP5B1, APOC1, APOL1, APOL2, ARHGEF28, ARSB, ARSD, ATG7, ATP10A, ATP1B1, ATP5F1A, ATP5F1B, ATP5MC3, ATP5PB, ATP6AP1, ATP6V0C, ATP6V0D1, ATP6V1F, ATP9A, AVEN, BAK1, BCAR3, BCL2L1, BDH1, BLOC1S2, BLVRA, C1orf115, CAB39L, CADM1, CAMK2D, CAPG, CAPN1, CARD14, CASP7, CC2D1B, CC2D2A, CCNA1, CCRL2, CCT5, CD300LF, CD320, CD59, CD81, CD9, CDCA2, CDH1, CEBPA, CEP70, CES1, CHD1L, CHD9, CHMP3, CIRSR, CITED2, CLEC6A, CLMP, CLN6, CLPTM1, CLSPN, COA7, COL6A1, COL6A2, COMMD7, COPG2, COPRS, COPS7A, CORO1B, CPE, CRTAM, CSRP1, CTSD, CTTN, CXCR1, CXCR2, CYB5A, CYTL1, DAG1, DAP, DARS2, DAZAP1, DBI, DCSTAMP, DEXI, DGLUCY, DHCR24, DIMT1, DMWD, DNAJC9, DNASE2, DNASE2B, DOCK11, DOK3, DTX4, DUSP2, ECHS1, EFR3B, ENOSF1, EPDR1, EPHX4, ETNK2, F8A3, FAIM, FARP1, FBXW5, FDX1, FERRY3, FGD5, FHL1, FKBP1A, FRMD4A, FXN, G6PD, GALNT12, GBA1, GBP3, GET3, GGCT, GHITM, GLB1, GLRX2, GM2A, GNG12, GOLGA7B, GON7, GPAT2, GPAT3, GPD1, GPR143, GPR34, GPX7, GRAMD1B, GRAP, GRN, GSG1, GSTK1, GSTM4, HACD1, HACD3, HADH, HAMP, HCAR3, HEBP1, HES2, HES6, HIBCH, HMGN3, HMOX2, HPGD, HSP90AB1, HSPA8, HTRA4, IFI30, IFIT3, IGF2R, IGSF6, IMP3, INPP5A, ITFG1, ITGA3, ITGA6, ITGAL, ITPK1, KCNA2, KCNJ2, KCTD5, KIAA0930, KIF18B, KIF21A, LAMP1, LDHB, LETM1, LGALS3, LGALS9, LILRA2, LINGO1, LPAR3, LRP3, LTAP1, LTV1, LYRM4, LYSET, M6PR, MACROH2A2, MAFF, MANEAL, MAP3K11, MAPKAP1, MARS2, MAZ, MBD4, MBOAT1, MCCC1, MCM2, MCOLN1, MCOLN3, MCRS1, MDH1, MFN1, MFSD11, MGLL, MGST1, MGST2, MICALL1, MID2, MLKL, MMADHC, MNDA, MPC1, MREG, MRPL18, MRPL37, MRPS15, MSH2, MSRA, MSRB1, MTCH2, MTMR14, MTOR, MYD88, MYO6, NAGLU, NANOS1, NCAPH, NDFIP2, NDUFA9, NDUFAF1, NDUFAF6, NDUFB8, NECTIN4, NEU1, NLRP2, NMI, NMT1, NOL12, NOP14, NPTXR, NRBP1, NSMAF, NUDT14, NUDT16L1, NUDT19, NUP210, OAT, OPTN, OSBP2, OXER1, P2RY1, PADI2, PAIP1, PARP9, PBDC1, PBK, PBX3, PCCB, PCYT2, PDCL, PDE3B, PDGFRA, PEBP1, PEX14, PGAP6, PGM1, PHB1, PHYH, PI4K2A, PIR, PISD, PITRM1, PKD1L1, PLA2G15, PLA2G7, PLBD1, PLD6, PLXDC2, PNPLA3, PODXL, POLA1, POLR2L, POLR3K, PON2, POR, PPARG, PPIC, PPP1R37, PPP2R1A, PPT1, PRCP, PRELID1, PREP, PRKCD, PSEN2, PSMA7, PSMD14, PTPDC1, PTPMT1, PTRHD1, PTTG1IP, PTX3, PUDP, QPCT, RAB32, RAB38, RAB3IL1, RAB5IF, RAD51AP1, RAN, RAPGEF3, RASGRF1, RASL11B, RASSF4, RBP4, RCL1, RDH10, RGS20, RHOBTB2, RMDN3, RPS6KA1, RPS6KL1, RSU1, RTN4R, SAE1, SAMM50, SASH3, SCO1, SCPEP1, SDC4, SDHB, SERPINB1, SGCB, SIGLEC15, SIGMAR1, SIRT2, SLC17A5, SLC25A10, SLC25A33, SLC25A5, SLC26A11, SLC29A3, SLC2A8, SLC31A1, SLC35F2, SLC38A12, SLC45A3, SLC47A1, SLC48A1, SLC66A1, SLIT3, SMAD6, SMIM7, SMS, SMYD2, SNCA, SNX10, SNX3, SORT1, SOWAHD, SPPL2A, SPTBN2, SRPRB, SRSF6, ST6GALNAC4, ST7, STK39, STMN1, STRBP, STRIP2, SUMF2, SUSD1, SYS1, TAP1, TAPBPL, TBC1D2, TBC1D4, TBC1D7, TEX2, TFEB, TGM2, THEM6, TIMCC, TIMM17A, TM7SF3, TMC6, TMEM131L, TMEM147, TMEM192, TMEM243, TMEM63A, TMEM86A, TOMM40, TP53I11, TP53I3, TPD52L1, TPRG1L, TRIM21, TRIR, TRMT6, TRPV2, TSPAN12, TSPAN17, TSPO, TTC1, TTC39B, TUBB2A, TXNDC9, UAP1L1, UBB, UNC13B, UNG, UQCRC2, UROS, VAT1, VDAC1, VPS29, VSIG10, WDR62, WDR83, YIF1B, ZDHHC3

Column: 41467_2023_38093_MOESM15_ESM.xlsx-GenesCluster-Unnamed_5
Caption: tissue. We used flow cytometry to compare the expression of macrophage markers including CD14, CD**11**  Supplementary data 11
Genes (132): ACTB, ACTG1, ACTR1A, ADPRH, AP5S1, APOBEC3B, ARHGAP1, ARHGAP10, ARHGDIA, ARPC4, ASPM, BIRC5, CALR, CAPNS1, CCNA2, CCNB1, CCNB2, CCNE2, CCNF, CD53, CDC20, CDC45, CDCA5, CDCA8, CDK1, CENPK, CENPL, CENPM, CENPO, CEP55, CFL1, COMMD4, COMMD5, CPT2, CYB5R3, DCTPP1, DDOST, DEGS1, DLGAP5, DNAJB11, DNAJC8, DNASE1L1, DOLPP1, DSE, E2F1, EHD4, EIF4A1, EIF4G1, EIPR1, EMC10, ESCO2, FAM111B, FEN1, FUCA2, GALNS, GCSH, GTSE1, H2AX, HAT1, HJURP, HNRNPL, HNRNPU, HSP90AA1, HSPA5, HSPD1, KCNK13, KIF11, KIF4A, KPNA2, LANCL2, LCP1, MAPKAPK3, MCM3, MCM6, MELK, MIPEP, MKI67, MTHFD1, MYBL2, MYH9, MYO1D, NCAPG, NDC80, NIT2, OXCT1, PCK2, PCLAF, PCNA, PDIA4, PDIA6, PIMREG, PLK1, PMM2, PRR11, PSMB5, PSPH, RND3, RPN1, RPN2, RPUSD1, RRM2, RUVBL1, SDF2L1, SEC61A1, SLC39A1, SPATS2L, TBCB, TCF19, TCTA, TDRD7, THADA, TIPE3, TM4SF19, TOP2A, TPX2, TUBA1B, TUBA1C, TUBB, TUBB4B, TUBB6, TYMS, UBASH3B, UBE2C, UHRF1, VCP, VPS18, WDR1, WWP2, YWHAB, ZDHHC16, ZNF367, ZWINT

Column: 41467_2023_38093_MOESM15_ESM.xlsx-GenesCluster-Unnamed_6
Caption: tissue. We used flow cytometry to compare the expression of macrophage markers including CD14, CD**11**  Supplementary data 11
Genes (87): ADPGK, AFAP1L1, APLP2, APP, ARF1, ARHGAP18, ATL1, ATOSB, ATP6AP2, B3GLCT, B3GNT5, CALM1, CD164, CD276, CD36, CDC42SE1, CLIP4, CNIH3, COL8A2, COPB1, CTNNA1, DLST, DNM2, DOCK3, ENPP4, ESYT2, FAF2, FNBP1L, GBE1, GBP1, GLUD1, GOLGA5, HAVCR2, HERC4, IQGAP3, ITGB1, KTN1, LEPROT, LIMA1, LIMK1, LMAN1, LRRFIP1, MAN2B2, MAPK13, ME2, MESD, MORF4L2, MRE11, MSR1, MYO1E, MYOF, NACC1, NCAPG2, NEK6, NOMO1, NPC1, NUMB, PANX1, PAPSS1, PDIA3, PEA15, PGM2, PGM2L1, PIK3AP1, PKM, PPP2R3A, RASGEF1B, REEP5, RSPH3, SCARB2, SEMA3C, SEPTIN7, SH3BP5, SLC39A10, SPATA13, SPOCD1, SRP54, STBD1, STT3A, TIMP2, TMBIM1, TMEM43, TNFSF14, TNS3, YWHAQ, ZMIZ1, ZNF281

Column: 41467_2023_38093_MOESM15_ESM.xlsx-GenesCluster-Unnamed_7
Caption: tissue. We used flow cytometry to compare the expression of macrophage markers including CD14, CD**11**  Supplementary data 11
Genes (52): ADGRE5, ANPEP, APBB1IP, CALM3, CAMK1, CAPZB, CCDC34, CCND2, CLIC1, CTSB, CYTH4, DAPK3, DIRAS1, FABP5, FCGR3A, FN1, FSCN1, GPI, GREM1, GSN, HK3, ITGA5, ITGAM, ITGB2, ITGB5, LAPTM5, LDHA, MATK, MMP19, MS4A4A, MT-CO2, MYL9, NES, NT5E, PLAUR, PLP2, PNP, PPP1R14B, QSOX1, RHOB, SCG5, SH3BGRL3, SLC16A3, SPP1, STX4, TIMP3, TLN1, TMED9, TRIP6, TUBA1A, TUBB3, UPP1

Column: 41467_2023_38093_MOESM15_ESM.xlsx-GenesCluster-Unnamed_8
Caption: tissue. We used flow cytometry to compare the expression of macrophage markers including CD14, CD**11**  Supplementary data 11
Genes (46): ADAM12, ADCK2, ALCAM, ATP1A1, ATP2B4, C5AR1, CCND1, CDK5, CTSL, DOT1L, ENTPD1, EZR, FLT1, GPC4, HM13, HSP90B1, IFNLR1, ITPRIP, LGMN, LPL, LRRC8A, MT-CYB, MYBPH, P4HB, PAQR5, PGAM1, PGK1, PHLDA1, PLEK, PLOD2, RAC2, RAD51, RGS16, RHOA, SELENON, SLC1A4, SLC43A3, SPINT1, TBC1D8, TPM4, UBA1, UBTD1, USP2, VIM, YWHAH, ZYX

Column: 41467_2023_38093_MOESM15_ESM.xlsx-GenesCluster-Unnamed_9
Caption: tissue. We used flow cytometry to compare the expression of macrophage markers including CD14, CD**11**  Supplementary data 11
Genes (186): ABCC6, ACKR3, ADAM8, ADSS1, ALDOA, ALDOC, ALKBH5, AMPD2, ANG, ANGPTL4, ANKRD37, APBB1, APMAP, ASPHD1, ATP8B2, BAX, BEX3, BIN1, BMP6, BTG1, BTG3, C12orf75, C17orf107, CA12, CARD19, CAVIN1, CCDC59, CCDC80, CD72, CD86, CD99, CDR2L, CERCAM, CFAP36, CKAP4, CLDN7, COL7A1, CP, CPNE1, CPQ, CRACR2B, CRIP1, CSNK2B, CXCL3, CXCL5, DCHS1, DDAH2, DGUOK, DNAJB5, DPCD, DPP4, DUSP1, DUSP4, DUSP6, EAF2, EFEMP2, EFL1, EGLN3, EMILIN1, ENO2, FAH, FAM20A, FAM20C, FLOT1, GAPDH, GBP2, GIPC3, GNA15, GNB2, GRIPAP1, HAUS8, HCFC1R1, HCST, HMG20B, HSPA6, ICAM5, IGF2BP2, IGFBP6, IGSF9, ILK, ITGB7, JUNB, JUND, KDM1A, LAMB1, LAT, LRRC32, MAGED1, MAGED2, MAP1S, MAP3K10, MAPRE3, MARCHF9, METRNL, MFSD12, MIF, MISP3, MMP1, MMP7, NDRG1, NELFE, NIBAN2, NR4A1, OAZ1, ODAD3, P4HA1, P4HTM, PCGF2, PCOLCE2, PDGFB, PDPN, PDZD7, PFKP, PHC2, PLEKHO1, PLXNB2, PMM1, PNKD, POLD1, PPBP, PPP1R15A, PPP1R3G, PPP2R5B, PPP4C, PRKCSH, PRSS53, PYGL, RAB13, RAB33A, RAB34, RABAC1, RCBTB2, RGCC, RHOC, RNASE1, RNASET2, RNF181, ROBO3, RRAS, RTN4RL2, RUBCNL, S100A10, SAT1, SDC2, SEC62, SEZ6L2, SF3B2, SFXN3, SHKBP1, SLAMF9, SLC11A1, SLC25A19, SLC26A6, SLC35B2, SMIM3, SMOX, SPAG4, SRSF9, STAC2, STK10, STX1A, SULF2, SYT11, TAGLN2, TBXA2R, TCEAL9, TGFB1, THBD, TMEM51, TPI1, TRIP10, TSC22D3, TUBA4A, TUBG2, TXNDC12, UBALD2, UNC45A, VAMP5, VCAN, WBP1, XYLT2, YPEL3, ZNF385A, ZNF395, ZNF467, ZNF703

Column: 41467_2023_38093_MOESM15_ESM.xlsx-GenesCluster-Unnamed_10
Caption: tissue. We used flow cytometry to compare the expression of macrophage markers including CD14, CD**11**  Supplementary data 11
Genes (45): ADAMTS10, ADM, AIF1, AMT, APBB3, ARRDC3, CD300E, CDKN1A, CEBPE, CHD3, CSF1R, CXCL2, CYTIP, DDIT4, DLG4, EREG, FCGR2A, FCGR2C, FOSL2, FZD2, G0S2, H1-0, MAP3K7CL, MDK, MET, MYO1G, NEIL1, PFKFB4, PILRA, PPP1R35, PRG2, SLC2A3, SOX12, SRGN, SSBP2, TCEA2, THEMIS2, TIMP1, TREM1, TXNIP, VEGFA, VENTX, VMO1, VSIR, ZFP36

Column: 41467_2023_38093_MOESM15_ESM.xlsx-GenesCluster-Unnamed_11
Caption: tissue. We used flow cytometry to compare the expression of macrophage markers including CD14, CD**11**  Supplementary data 11
Genes (121): ADAM28, ADAMDEC1, ADGRE3, ARHGAP24, ARID1A, ARL4C, ARRDC2, ARRDC4, ASGR2, BCL3, BORCS7, CASS4, CD14, CD1D, CD38, CD4, CDK6, CDKN2AIP, CEBPD, CFP, CIRBP, CISD2, CLEC10A, CMKLR1, COL23A1, CRISPLD2, CSF2RA, DNAAF2, DNMBP, DOK2, DRAM1, EMP2, EPB41L3, ETS2, EVI2A, F13A1, FCN1, FGL2, FPR2, GIMAP1, GIMAP7, GIMAP8, GNG2, GPR183, HLA-DOA, HRH2, HSPA1B, HTR7, IFITM3, IFNAR2, IFNGR2, IL10RA, IL13RA1, ITGA2B, KANSL3, KCNAB1, KLF13, KRCC1, LILRA1, LILRB2, MAEA, MARCHF1, ME1, MID1IP1, MOB3C, MYCL, NFKB2, NFKBIA, NKG7, NLRC4, NLRP3, NOTCH2NLA, OAZ2, PDCD1LG2, PDK4, PLIN2, PNRC1, PRDM2, PRPF38B, PTAFR, PTGIR, RCSD1, RELT, SAFB, SAMSN1, SCARF1, SELENOP, SELPLG, SEMA4A, SEMA6B, SIRPB2, SLC43A2, SLC46A1, SMAP2, ST8SIA4, STK11, TAMALIN, TASL, TBX21, TCF4, THBS1, TLE4, TMEM119, TMEM121B, TMOD2, TMT1A, TNFAIP8, TNFRSF1A, TNK2, TOB2, TPCN1, TRIM4, TRIT1, WAS, WTAP, XPO6, ZBTB18, ZFP36L1, ZNF22, ZNF629, ZSWIM4

Column: 41467_2023_38093_MOESM15_ESM.xlsx-GenesCluster-Unnamed_12
Caption: tissue. We used flow cytometry to compare the expression of macrophage markers including CD14, CD**11**  Supplementary data 11
Genes (22): CD93, CREM, DDX3Y, EIF1AY, EPOP, FMNL1, KDM5D, LGALS2, LILRB1, NUP62, PSIP1, RASSF1, RPS4Y1, SIN3A, SLC35E2B, TMEM203, TRAF1, TSHZ3, TSPYL5, USP9Y, UTY, ZFY

Column: 41467_2023_38093_MOESM17_ESM.xlsx-Figure_1D-Name
Genes (8): AEBP1, COL11A1, FN1, MXRA5, S100A11, SFRP2, SFRP4, VCAN

Column: 41467_2023_38093_MOESM17_ESM.xlsx-Figure_1E-Name
Genes (16): AEBP1, COL11A1, COMP, CSTB, CTSB, CTSD, FBLN1, FN1, LTBP2, MXRA5, PLOD1, S100A1, S100A11, SFRP2, SFRP4, VCAN

Column: 41467_2023_38093_MOESM17_ESM.xlsx-Figure_3C-Unnamed_0
Genes (55): ADAMTS17, ADAMTS4, ADAMTS7, AMBP, ANGPT4, BMP5, C17orf58, C1QTNF2, C1QTNF4, COL2A1, COL3A1, COL6A1, CRELD1, CTSA, CTSG, CTSS, DCN, ELN, FBN2, FN1, HPSE2, HSPG2, HTRA4, IGF1, ISM2, ITIH2, ITIH3, ITIH6, LAMA2, LAMB2, LAMB3, LAMC2, LGALS3, LMAN1L, LRG1, LTBP4, LUM, MFAP5, MMP14, NID1, NTF3, OGN, PCSK6, POSTN, PRELP, PXDN, S100A4, SERPINB7, SPON2, SRPX, SULF2, TLL1, TNR, VWA3A, WNT5B

Column: 41467_2023_38093_MOESM17_ESM.xlsx-Supplementary_Figure_4-Name
Genes (52): ABI3BP, AEBP1, ASPN, COL11A1, COL14A1, COL15A1, COL3A1, COL4A2, COL5A1, COL6A6, COMP, CSTB, CTSB, CTSD, CTSG, CTSZ, DCN, DPT, ELANE, EMILIN2, F2, FBLN1, FBN1, FN1, HSPG2, LAMA4, LAMB1, LAMB2, LAMC1, LTBP2, MFAP2, MMRN1, MMRN2, MXRA5, NID1, NID2, OGN, PLOD1, PODN, PRELP, PRSS1, S100A1, S100A11, S100A8, S100A9, SERPINB1, SFRP2, SFRP4, SPP1, TNXB, VCAN, VWF

Column: 41467_2023_38093_MOESM17_ESM.xlsx-Supplementary_Figure_6-gene_id; 41467_2023_38093_MOESM17_ESM.xlsx-Supplementary_Figure_6-gene
Genes (17): ACTA2, ADIPOQ, CDH1, CFD, COL11A1, EPCAM, ERBB2, FN1, KRT5, KRT7, MUC16, MXRA5, PAX8, PPARG, SFRP2, VCAN, WT1

Column: 41467_2023_38093_MOESM8_ESM.xlsx-xCell-ABCD1
Caption: at gene and protein levels, including macrophages, T cells, and B cells (Supplementary Fig. **4**)  Supplementary data 4
Genes (12): ABCD1, ACP2, ADCY3, ADRA2B, ALK, AP1B1, ARSB, ATOX1, CD52, CHIT1, DNASE1L3, FGR

Column: 41467_2023_38093_MOESM8_ESM.xlsx-xCell-C1QA
Caption: at gene and protein levels, including macrophages, T cells, and B cells (Supplementary Fig. **4**)  Supplementary data 4
Genes (11): ABCD1, ADRA2B, ALCAM, ALDH9A1, ARSB, ATP6V0C, ATP6V1A, CSF1, FDX1, GLB1, GPD1
